Paper: PMC11924832
Source: Rummagene, which extracts columns of genes from supplementary tables. Genes are given as human symbols even where the study used another organism, and not in the table's order.

Column: 10194_2025_1999_MOESM3_ESM.xlsx-Sheet1-Unnamed_1
Genes (1964): A1BG AAMDC AARSD1 ABHD14B ABL1 ABO ACAA1 ACADM ACADSB ACAN ACE ACHE ACOT13 ACOX1 ACP1 ACP5 ACP6 ACRBP ACRV1 ACTA2 ACVRL1 ACY1 ACY3 ACYP1 ADA ADA2 ADAM12 ADAM15 ADAM22 ADAM23 ADAM8 ADAM9 ADAMTS1 ADAMTS13 ADAMTS15 ADAMTS16 ADAMTS4 ADAMTS8 ADAMTSL2 ADAMTSL4 ADAMTSL5 ADD1 ADGRB3 ADGRD1 ADGRE1 ADGRE2 ADGRE5 ADGRG1 ADH1B ADH4 ADIPOQ ADM AFAP1 AFM AFP AGER AGR2 AGRN AGRP AGT AGXT AHCY AHNAK AHNAK2 AHSG AHSP AIF1 AIF1L AKAP12 AKR1B1 AKR1C4 AKR7L AKT3 ALCAM ALDH1A1 ALDH3A1 ALDH5A1 ALPP AMBN AMBP AMFR AMIGO1 AMIGO2 AMN AMOTL2 AMPD3 AMY1A AMY2A AMY2B ANG ANGPT1 ANGPT2 ANGPTL1 ANGPTL2 ANGPTL3 ANGPTL4 ANGPTL7 ANKMY2 ANKRD54 ANPEP ANXA10 ANXA11 ANXA2 ANXA3 ANXA4 ANXA5 AOC1 AOC3 AP1G2 AP3B1 APBB1IP APCS APEX1 APOA1 APOA2 APOBR APOC1 APOD APOE APOF APOH APOL1 APOM APP APPL2 APRT ARB2A AREG ARFIP1 ARG1 ARG2 ARHGAP25 ARHGAP45 ARHGEF10 ARHGEF5 ARL2BP ARSA ARSB ART3 ART5 ASAH1 ASAH2 ASGR1 ASGR2 ASPN ASRGL1 ATOX1 ATP5IF1 ATP6V1G2 ATRAID ATRN ATXN10 ATXN2L ATXN3 AXIN1 AXL AZU1 B3GNT7 B4GALT1 B4GAT1 BACC1 BACH1 BAG3 BAIAP2 BAMBI BANK1 BCAM BCAN BCAT1 BCHE BCL2 BCL2L15 BCR BDNF BGLAP BID BIN2 BLMH BLNK BLVRB BMP10 BMP6 BMPER BNIP3L BOC BOLA1 BOLA2 BPIFA2 BPIFB1 BPIFB2 BRSK2 BSG BST1 BST2 BTC BTD BTN1A1 BTN2A1 BTN3A2 C1QA C1QL2 C1QTNF1 C1QTNF5 C1QTNF6 C1QTNF9 C1R C1RL C1S C1orf116 C1orf56 C2 C2CD2L C3 C4BPB C5 C6orf58 C7 C8B C9 CA1 CA11 CA12 CA13 CA14 CA2 CA3 CA4 CA5A CA6 CA9 CACNB3 CACYBP CALB1 CALB2 CALCA CALCB CALCOCO1 CALCOCO2 CAMKK1 CANT1 CAPG CAPN3 CAPS CARHSP1 CASP1 CASP10 CASP3 CASP7 CASP8 CASP9 CAT CBLIF CBLN4 CBS CC2D1A CCDC50 CCDC80 CCER2 CCL11 CCL13 CCL14 CCL15 CCL16 CCL17 CCL18 CCL19 CCL2 CCL20 CCL21 CCL22 CCL23 CCL24 CCL25 CCL26 CCL27 CCL28 CCL3 CCL4 CCL5 CCL7 CCL8 CCN1 CCN2 CCN3 CCN4 CCN5 CCS CD101 CD109 CD14 CD164 CD164L2 CD177 CD1C CD2 CD200 CD200R1 CD207 CD209 CD22 CD226 CD244 CD248 CD27 CD274 CD276 CD28 CD2AP CD300A CD300C CD300E CD300LF CD300LG CD302 CD33 CD34 CD36 CD38 CD4 CD40 CD46 CD48 CD5 CD55 CD58 CD59 CD5L CD6 CD63 CD7 CD70 CD72 CD74 CD79B CD80 CD83 CD84 CD86 CD8A CDA CDC27 CDCP1 CDH1 CDH15 CDH17 CDH2 CDH23 CDH3 CDH5 CDH6 CDHR1 CDHR2 CDHR5 CDKN1A CDKN2D CDNF CDON CDSN CEACAM1 CEACAM16 CEACAM19 CEACAM20 CEACAM21 CEACAM5 CEACAM6 CEACAM8 CEBPB CELA2A CELA3A CELSR2 CEMIP2 CENPF CEP112 CEP152 CEP170 CEP20 CEP43 CEP85 CERT1 CES1 CES2 CES3 CETN3 CFB CFD CFH CFHR2 CFHR4 CFHR5 CFI CGA CGB3 CGREF1 CHAC2 CHAD CHCHD10 CHCHD6 CHGA CHGB CHI3L1 CHIT1 CHL1 CHMP1A CHMP6 CHRDL2 CIAPIN1 CILP CIT CKAP4 CKMT1A CLC CLEC10A CLEC11A CLEC12A CLEC14A CLEC1A CLEC1B CLEC3B CLEC4G CLEC4M CLEC5A CLEC7A CLGN CLIC5 CLIP2 CLMP CLPS CLSTN2 CLSTN3 CLU CLUL1 CMC1 CNDP1 CNP CNPY4 CNTN1 CNTN2 CNTN3 CNTN4 CNTN5 CNTNAP2 CNTNAP4 COCH COL15A1 COL18A1 COL1A1 COL24A1 COL28A1 COL2A1 COL3A1 COL4A1 COL5A1 COL6A3 COL9A1 COLEC12 COMMD1 COMP COMT COQ7 CPA1 CPA2 CPA4 CPB1 CPB2 CPE CPM CPOX CPPED1 CPQ CPTP CPVL CPXM1 CPXM2 CR1 CR2 CRACR2A CRADD CREG1 CRELD1 CRELD2 CRH CRHBP CRIM1 CRIP2 CRIPTO CRISP2 CRISP3 CRNN CRTAC1 CRTAM CRYBB1 CRYGD CRYM CRYZL1 CSF1 CSF1R CSF2 CSF2RB CSF3 CSF3R CSPG4 CST1 CST3 CST5 CST6 CST7 CSTB CTBS CTF1 CTHRC1 CTRB1 CTRC CTRL CTSB CTSC CTSD CTSE CTSF CTSH CTSO CTSS CTSV CTSZ CWC15 CX3CL1 CXADR CXCL1 CXCL10 CXCL11 CXCL12 CXCL13 CXCL14 CXCL16 CXCL17 CXCL5 CXCL6 CXCL8 CXCL9 CYB5R2 CYTL1 DAG1 DAPK2 DAPP1 DARS1 DBH DBI DBN1 DBNL DCBLD2 DCC DCN DCTD DCTPP1 DCXR DDAH1 DDC DDHD2 DDI2 DDR1 DDT DECR1 DEFA1 DEFB104A DEFB4A DGCR6 DHRS4L2 DKK1 DKK3 DKK4 DKKL1 DLK1 DLL1 DMP1 DNAJA4 DNAJB1 DNAJB14 DNAJB6 DNAJC21 DNAJC6 DNER DNM1 DNMBP DNPEP DNPH1 DOC2B DOK2 DPEP1 DPEP2 DPP10 DPP4 DPP6 DPP7 DPT DPY30 DRAXIN DRC8 DSC2 DSCAM DSG2 DSG3 DSG4 DTD1 DTNB DTX3 DTYMK DUSP29 DXO EBAG9 EBI3 ECE1 ECHDC3 ECHS1 ECI2 ECM1 EDAR EDDM3B EDF1 EDIL3 EDN1 EFCAB14 EFEMP1 EFHD1 EFNA1 EFNA4 EGF EGFL7 EGFLAM EGFR EGLN1 EHBP1 EHD3 EIF2AK2 EIF2AK3 EIF4G3 EIF5 ELN ELOA ENAH ENDOU ENG ENO1 ENO2 ENO3 ENPEP ENPP2 ENPP5 ENPP6 ENPP7 ENSA ENTPD2 ENTPD5 ENTPD6 ENTR1 EPGN EPHA1 EPHA2 EPHA4 EPHB4 EPHB6 EPHX2 EPO EPPK1 EPS8L2 ERBB2 ERBB3 ERBB4 ERC2 EREG ERI1 ERMAP ERN1 ERP44 ESAM ESM1 ESYT2 EVI5 EXTL1 EZR F10 F11 F11R F12 F13B F2 F2R F3 F7 FABP1 FABP2 FABP3 FABP4 FABP5 FABP6 FABP9 FADD FAM13A FAM171B FAM20A FAM3B FAM3C FAM3D FAP FARSA FAS FASLG FBLN2 FBN2 FBP1 FCAMR FCAR FCER1A FCER2 FCGR2A FCGR2B FCGR3B FCN1 FCN2 FCRL1 FCRL2 FCRL3 FCRL5 FCRL6 FCRLB FDX1 FES FETUB FGA FGF2 FGF21 FGF23 FGF5 FGFBP1 FGFBP2 FGFBP3 FGFR2 FGFR4 FGL1 FGR FHIT FIS1 FKBP1B FKBP4 FKBP5 FKBP7 FKBPL FLRT2 FLT3 FLT3LG FLT4 FN1 FNDC1 FNTA FOLH1 FOLR1 FOLR2 FOLR3 FOXJ3 FOXO1 FRZB FSHB FST FSTL1 FSTL3 FTCD FUCA1 FUOM FURIN FUT3 FUT8 FXN FXYD5 GAL GALNT10 GALNT2 GALNT3 GALNT5 GALNT7 GART GAS2 GAS6 GASK1A GATD3 GBP1 GBP2 GBP4 GC GCLM GCNT1 GDF15 GDNF GFAP GFER GFRA1 GFRA2 GFRA3 GFRAL GGACT GGCT GGH GGT1 GGT5 GHR GHRL GIMAP7 GIMAP8 GIP GIPC2 GIPC3 GIT1 GLB1 GLO1 GLRX GLRX5 GLT8D2 GM2A GMFG GMPR GMPR2 GNAS GNLY GNPDA1 GNPDA2 GOLGA3 GOLM2 GORASP2 GOT1 GP1BA GP1BB GP2 GP5 GP6 GPA33 GPC1 GPC5 GPD1 GPHA2 GPIHBP1 GPNMB GPR158 GPR15LG GPR37 GPRC5C GRAP2 GRHPR GRIK2 GRK5 GRN GRP GRPEL1 GSN GSR GSTA1 GSTA3 GSTM4 GSTP1 GSTT2B GUCA2A GUSB GZMA GZMB GZMH HADH HAGH HAVCR1 HAVCR2 HBEGF HBQ1 HBZ HCLS1 HDDC2 HDGF HEBP1 HEG1 HEPACAM2 HEXIM1 HGF HGFAC HIP1 HIP1R HJV HLA-A HLA-DRA HLA-E HMBS HMCN2 HMOX1 HMOX2 HNMT HPCAL1 HPGDS HPSE HRC HRG HS1BP3 HS3ST3B1 HS6ST1 HSBP1 HSD17B14 HSDL2 HSPA1A HSPA2 HSPB1 HSPB6 HSPG2 HYAL1 HYOU1 ICAM1 ICAM2 ICAM3 ICAM4 ICAM5 ICOSLG IDI2 IDO1 IDUA IFI30 IFIT3 IFNAR1 IFNG IFNGR1 IFNGR2 IFNL1 IFNLR1 IGDCC4 IGF1R IGF2R IGFBP1 IGFBP2 IGFBP3 IGFBP4 IGFBP6 IGFBP7 IGFBPL1 IGHMBP2 IGSF21 IGSF3 IGSF8 IGSF9 IL10 IL10RA IL10RB IL12B IL12RB1 IL15RA IL16 IL17C IL17D IL17F IL17RA IL17RB IL18 IL18BP IL18R1 IL19 IL1R1 IL1R2 IL1RAP IL1RN IL20RA IL22 IL22RA1 IL2RA IL31RA IL32 IL33R IL34 IL36A IL36G IL36R IL4R IL5RA IL6R IL6ST IL7 IL7R IMMT IMPA1 ING1 INHBB INHBC INPP1 INPP5D INSL4 INSL5 INSR IPCEF1 IQGAP2 IRAK4 ISLR2 ISM1 IST1 ITGA11 ITGA2 ITGA5 ITGA6 ITGAL ITGAM ITGAV ITGB2 ITGB5 ITGB6 ITGB7 ITGBL1 ITIH1 ITIH3 ITIH4 ITIH5 ITPA ITPR1 JAM2 JAM3 JPT2 KAZALD1 KDR KEL KHK KIAA0319 KIF1C KIFBP KIR2DL2 KIR2DL3 KIR2DS4 KIR3DL1 KIR3DL2 KIRREL2 KIT KITLG KLB KLK1 KLK10 KLK11 KLK12 KLK13 KLK14 KLK15 KLK3 KLK4 KLK6 KLK7 KLK8 KLKB1 KLRB1 KLRD1 KLRF1 KLRK1 KRT18 KRT19 KRT5 KYAT1 KYNU LACRT LACTB2 LAG3 LAIR1 LAIR2 LAMA4 LAMB1 LAMP1 LAMP3 LAP3 LAT LAT2 LATS1 LAYN LBP LCAT LCN15 LCP1 LDLR LDLRAP1 LECT2 LEFTY2 LEPR LGALS1 LGALS3 LGALS3BP LGALS4 LGALS7 LGALS8 LGALS9 LGMN LHB LHPP LIFR LILRA2 LILRA3 LILRA5 LILRA6 LILRB1 LILRB2 LILRB4 LILRB5 LIPF LMNB1 LMNB2 LMOD1 LONP1 LPA LPCAT2 LPL LPO LRCH4 LRG1 LRIG1 LRIG3 LRP11 LRPAP1 LRRC25 LRRC37A2 LRRC38 LRRFIP1 LRRN1 LRTM2 LSP1 LTA LTA4H LTB LTBP2 LTBP3 LTBR LUZP2 LXN LY6D LY75 LY9 LY96 LYAR LYPD3 LYPD8 LYSMD3 LYVE1 LYZL2 LZTFL1 MAD1L1 MAMDC2 MAMDC4 MAN1A2 MAN2B2 MANF MANSC4 MAP2 MAP2K1 MAP4K5 MAPK13 MAPK9 MAPKAPK2 MARCO MASP1 MATN2 MATN3 MAVS MAX MB MBL2 MCAM MCEE MCEMP1 MCFD2 MDGA1 MDH1 MDK MECR MEGF10 MEGF11 MEGF9 MELTF MEP1A MEP1B MEPE MERTK MESD MET METAP1D MFAP4 MFGE8 MGLL MGMT MIA MICALL2 MICB MIF MILR1 MINDY1 MINK1 MITD1 MLN MME MMP1 MMP10 MMP12 MMP13 MMP3 MMP7 MMP8 MMP9 MMUT MOCS2 MOG MPHOSPH8 MPI MPO MRC1 MRI1 MSLN MSMB MSR1 MSRA MST1 MSTN MTHFD2 MTHFSD MTIF3 MTR MTSS1 MTUS1 MUC13 MUC16 MUC2 MVK MXRA8 MYBPC2 MYDGF MYO9B MYOC MYOM2 MYOM3 MZB1 NAA80 NAAA NADK NAGA NAGK NAGPA NAP1L4 NAPRT NBL1 NCAM1 NCAM2 NCAN NCF2 NCR1 NCR3LG1 NCS1 NECTIN2 NECTIN4 NELL1 NELL2 NEO1 NEXN NFASC NFATC1 NFE2 NFKB1 NFKBIE NFU1 NHERF2 NHLRC3 NID1 NID2 NINJ1 NIT1 NIT2 NME3 NMI NMNAT1 NOMO1 NOS1 NOS2 NOS3 NOTCH1 NOTCH2 NOTCH3 NPC2 NPDC1 NPHS1 NPL NPPB NPPC NPTX1 NPTX2 NPTXR NPY NRCAM NRP1 NRP2 NRTN NSFL1C NT5C NT5C3A NT5E NTF3 NTRK2 NTRK3 NUB1 NUCB2 NUDT16 NUDT2 NUDT5 NUMB NXPH3 OBP2B OCLN ODAM OGA OGFR OGN OLFM4 OLR1 OMD OMG OMP OPLAH OPTC ORM1 OSCAR OSM OSMR OSTN OTOA OXCT1 OXT P4HB PACS2 PADI2 PADI4 PAEP PAFAH2 PAG1 PALM PALM2AKAP2 PAM PAMR1 PAPPA PARD3 PARK7 PARP1 PAXX PBLD PBXIP1 PCBD1 PCBP2 PCDH1 PCDH12 PCDH17 PCDH7 PCDH9 PCDHB15 PCOLCE PCSK7 PCSK9 PCYT2 PDCD1 PDCD1LG2 PDCD5 PDCD6 PDE5A PDGFA PDGFC PDGFRA PDGFRB PDIA3 PDIA4 PDIA5 PDLIM7 PDZD2 PDZK1 PEAR1 PEBP1 PECR PENK PEPD PER3 PF4 PFKFB2 PGA4 PGD PGF PGLYRP1 PGLYRP2 PGLYRP4 PHACTR2 PHLDB1 PHYKPL PI16 PI3 PIBF1 PIGR PIK3AP1 PIK3IP1 PILRA PILRB PINLYP PKD1 PKD2 PKLR PKN3 PLA2G10 PLA2G15 PLA2G1B PLA2G2A PLA2G4A PLA2G7 PLAT PLAU PLAUR PLB1 PLCB2 PLEKHO1 PLG PLIN3 PLPBP PLSCR3 PLTP PLXDC1 PLXDC2 PLXNA4 PLXNB2 PM20D1 PMM2 PMS1 PMVK PNLIPRP1 PNLIPRP2 PNMA1 PODXL PODXL2 POMC PON1 PON2 PON3 POSTN PPBP PPCDC PPIE PPL PPM1F PPME1 PPP1R14A PPP1R14D PPP2R5A PRAP1 PRCP PRDX1 PRDX2 PRDX3 PRDX5 PRDX6 PRELP PRG2 PRG3 PRKAB1 PRKAR2A PRKD2 PRKG1 PRND PROC PROCR PROK1 PROS1 PRR4 PRRT3 PRSS2 PRSS22 PRSS27 PRSS53 PRSS8 PRTFDC1 PRTG PRTN3 PSAP PSAPL1 PSCA PSG1 PSMD9 PSME1 PSME2 PSMG4 PSRC1 PSTPIP2 PTGDS PTGES2 PTGR1 PTH1R PTK7 PTN PTPRB PTPRC PTPRF PTPRH PTPRK PTPRM PTPRN2 PTPRR PTPRS PTPRZ1 PTS PTX3 PVALB PVR PXDNL PXN PYDC1 PYY PZP QDPR QPCT QSOX1 RAB11FIP3 RAB2B RAB44 RAB6A RABEP1 RABEPK RABGAP1L RALB RALY RANBP1 RAPGEF2 RARRES1 RARRES2 RASSF2 RBKS RBM17 RBP1 RBP2 RBP5 RBP7 RBPMS2 RECK REEP4 REG1A REG1B REG3A REG3G REG4 RELT REN RET RETN RGMA RGMB RIDA RIGI RILP RILPL2 RLN2 RNASE1 RNASE10 RNASE3 RNASE4 RNASE6 RNASEH2A RNASET2 RNF149 RNF43 ROBO1 ROBO2 ROBO4 ROR1 RPA2 RPE RPL14 RRM2 RRM2B RSPO1 RSPO3 RTBDN RTN4IP1 RTN4R RWDD1 S100A11 S100A12 S100A13 S100A16 S100A3 S100A4 S100P SAA4 SAMD9L SAT2 SAXO6 SBSN SCAMP3 SCARA5 SCARB2 SCARF1 SCARF2 SCG2 SCG3 SCGB1A1 SCGB3A1 SCGB3A2 SCGN SCLY SCN4B SCP2 SCPEP1 SCRG1 SCRN1 SDC1 SDC4 SDCCAG8 SDHB SDK2 SEC31A SEL1L SELE SELENOP SELL SELP SELPLG SEMA3F SEMA4D SEMA6C SEMA7A SEPTIN8 SEPTIN9 SERPINA1 SERPINA11 SERPINA12 SERPINA3 SERPINA4 SERPINA5 SERPINA6 SERPINA9 SERPINB1 SERPINB5 SERPINB6 SERPINB8 SERPINB9 SERPINC1 SERPIND1 SERPINE1 SERPINE2 SERPINF1 SERPINF2 SERPING1 SERPINH1 SERPINI1 SERPINI2 SESTD1 SETMAR SEZ6 SEZ6L SEZ6L2 SF3B4 SFRP1 SFRP4 SFTPA1 SFTPA2 SFTPD SGSH SH2B3 SH3BP1 SH3GLB2 SHBG SHH SHISA5 SHMT1 SHPK SIAE SIGLEC1 SIGLEC10 SIGLEC5 SIGLEC6 SIGLEC7 SIGLEC8 SIGLEC9 SIL1 SIRPA SIRPB1 SIRT2 SKAP1 SLA2 SLAMF1 SLAMF6 SLAMF7 SLAMF8 SLC16A1 SLC27A4 SLC39A14 SLC39A5 SLC4A1 SLIT2 SLITRK1 SLITRK6 SLMAP SLURP1 SMAD3 SMARCA2 SMOC1 SMOC2 SMPD1 SMPD3 SMPDL3A SNAP25 SNAP29 SNCA SNCG SNED1 SNX15 SNX18 SNX9 SOD1 SOD2 SOD3 SORBS1 SORCS2 SORD SORT1 SOST SPAG1 SPARC SPARCL1 SPESP1 SPINK1 SPINK2 SPINK4 SPINK5 SPINK6 SPINK8 SPINT1 SPINT2 SPOCK1 SPON1 SPON2 SPP1 SPRED2 SPRR3 SPRY2 SPTLC1 SRP14 SSC4D SSC5D ST13 ST3GAL1 ST6GAL1 STAB2 STAMBP STAT2 STC1 STC2 STK4 STX16 STX4 STX7 STX8 STXBP1 SUGP1 SULT1A1 SULT2A1 SUMF2 SUSD1 SUSD2 SUSD4 SUSD5 SV2A SWAP70 TAB2 TACC3 TACSTD2 TAFA5 TALDO1 TANK TARBP2 TBC1D17 TBC1D23 TBCA TBCB TBCC TCL1A TCN1 TCN2 TCTN3 TDP1 TDRKH TEF TEK TEX101 TF TFF1 TFF2 TFF3 TFPI TFPI2 TFRC TG TGFA TGFB1 TGFB2 TGFBI TGFBR1 TGFBR2 TGFBR3 TGM2 TGOLN2 THBD THBS2 THBS4 THOP1 THPO THSD1 THTPA THY1 TIE1 TIGAR TIGIT TIMD4 TIMM10 TIMP2 TIMP3 TIMP4 TINAGL1 TIPE2 TJAP1 TK1 TLR1 TLR3 TLR4 TMED8 TMEM106A TMEM132A TMEM25 TMPRSS11D TMPRSS15 TMPRSS5 TMSB10 TNC TNF TNFAIP2 TNFAIP8 TNFRSF10A TNFRSF10B TNFRSF10C TNFRSF11A TNFRSF11B TNFRSF12A TNFRSF13B TNFRSF13C TNFRSF14 TNFRSF17 TNFRSF19 TNFRSF1A TNFRSF1B TNFRSF21 TNFRSF4 TNFRSF6B TNFRSF8 TNFRSF9 TNFSF10 TNFSF11 TNFSF12 TNFSF13 TNFSF13B TNFSF14 TNFSF8 TNIP1 TNN TNR TNXB TOP2B TOR1AIP1 TP53 TP53I3 TPK1 TPMT TPP1 TPPP3 TPR TPSAB1 TPSD1 TRAF2 TRDMT1 TREH TREM2 TREML2 TRIM21 TRIM25 TRIM40 TRIM5 TRIM58 TSC22D1 TSPAN1 TSPAN15 TSPAN8 TSPYL1 TST TTF2 TTR TXN TXNDC15 TXNDC5 TXNDC9 TXNRD1 TYMP TYRO3 TYRP1 UBAC1 UBE2L6 ULBP2 UMOD UNC5D UNG UPB1 UROD UROS USP28 USP8 UXS1 VAMP5 VAMP8 VASH1 VASN VAT1 VAV3 VCAM1 VCAN VCPKMT VEGFA VEGFB VEGFC VGF VIT VMO1 VNN1 VNN2 VPS4B VSIG10 VSIG10L VSIG2 VSIR VSNL1 VSTM1 VSTM2L VTCN1 VTI1A VWA1 VWC2 VWC2L VWF WARS1 WASF1 WASF3 WASHC3 WFDC1 WFDC12 WFDC2 WFIKKN1 WFIKKN2 WIF1 WNT9A WWP2 XCL1 XRCC4 YAP1 YES1 YJU2 YOD1 ZBP1 ZBTB16 ZBTB17 ZFYVE19 ZP3 ZPR1

Column: 10194_2025_1999_MOESM6_ESM.xlsx-Sheet1-Unnamed_1
Genes (26): ADRA1A ADRA1B ADRA1D ADRA2A ADRA2C DRD1 DRD2 DRD5 EGFR HTR1A HTR1B HTR1D HTR1E HTR1F HTR2A HTR2B HTR2C HTR7 MT-CO1 NOX1 ORM1 ORM2 SCN10A SCN4A SCN5A SCN9A

Column: 10194_2025_1999_MOESM6_ESM.xlsx-Sheet1-Unnamed_6
Genes (106): ABCB1 ACADSB ADRA1A ADRA1B ADRA1D ADRA2A ADRA2C ALDH5A1 ASMT CA1 CA2 CA3 CA4 CACNA1A CACNA1B CACNA1C CACNA1D CACNA1E CACNA1F CACNA1G CACNA1H CACNA1I CACNA1S CACNA2D1 CACNA2D2 CACNA2D3 CACNA2D4 CACNB1 CACNB2 CACNB3 CACNB4 CACNG1 CACNG2 CACNG3 CACNG4 CACNG5 CACNG6 CACNG7 CACNG8 CALCA CALCB CALM1 CALR CD274 CDKN1A DRD1 DRD2 DRD5 EPX ESR1 GABRA1 GRIA3 GRIK1 GRIK2 GRIK3 GRIK4 GRIK5 GSK3B HDAC1 HDAC10 HDAC11 HDAC2 HDAC3 HDAC4 HDAC5 HDAC6 HDAC7 HDAC8 HDAC9 HGF HTR1A HTR1B HTR1D HTR1F HTR2A HTR2B HTR2C IMPA1 IMPA2 KCNH2 KCNJ11 MPO MTNR1A MTNR1B NQO2 ODC1 OGDH PPARA PPARD PPARG RORB SCN10A SCN11A SCN1A SCN1B SCN2A SCN2B SCN3A SCN3B SCN4A SCN4B SCN5A SCN7A SCN8A SCN9A SLC6A4

Column: 10194_2025_1999_MOESM8_ESM.xlsx-Table_S6-Unnamed_1
Genes (6): CCN4 CFHR4 LGALS9 MRC1 PKD1 PXDNL

Column: 10194_2025_1999_MOESM9_ESM.xlsx-Sheet1-Unnamed_1; 10194_2025_1999_MOESM10_ESM.xlsx-Sheet1-Unnamed_1
Genes (11): ANGPTL3 CCN4 CFHR4 IDO1 IGSF21 LGALS9 MRC1 PBLD PKD1 PXDNL SIGLEC8
